Paper: PMC9851512 (part 1 of 2)
Source: Rummagene, which extracts columns of genes from supplementary tables. Genes are given as human symbols even where the study used another organism, and not in the table's order.

Column: pone.0280649.s002.xlsx-TT_MA_10_-10_AT_0_05_UP_794-GeneSymbol
Caption: (794 up-regulated, 679 down-regulated) were differentially regulated between TT and MA at baseline (0h) (**S2 Table**)  Differentially expressed genes of the TM group on the stipulation of CON-B.(XLSX)  Click here for additional data file
Genes (690): MKI67, MAN1B1, HJV, SMC4, VLDLR, CNOT12, ALDH1L2, XIRP1, ADGRG2, SGCA, TSPAN9, MIDEAS, DYSF, ABHD4, DAP, PAM, SLC44A1, MYBPC3, TLE2, TNNT2, CXXC5, MFAP4, SULF1, SMPX, MYBL2, MT-ND6, SREBF2, BTBD2, MT-ND1, CAND2, GALNT18, ADAMTS7, NUPR1, FADS2, ZNF395, MXRA7, COL1A1, SERPINA3, PTK7, LURAP1L, LNPK, TMEM254, PRC1, RNASEH2B, EIF2D, NUAK1, ESYT1, SLC25A23, NOD1, IGSF8, WFDC1, NEXN, CEBPD, PDGFB, FOXO1, SLC16A2, IL34, EMP1, SLC25A6, RAPSN, RGMA, MYH3, SDK2, PLAGL1, SFRP4, AJUBA, NPDC1, CHRDL2, MAB21L2, MSTN, AURKA, AKR1C1, PBXIP1, TMEM123, LAMA4, SLC25A29, FBLN7, SFRP2, ITGB6, MBOAT1, CACNB3, EPS8, IGF2BP2, CENPE, ALPK3, KLHL40, SELENOW, P3H2, KCTD15, ASB5, NUCB1, MGMT, PDZD4, CNN2, PYCR1, LITAF, MYO18B, TNNI2, TMPO, PRDX2, LRRC1, SNTA1, LTBP4, COPZ2, ATP1A2, DEPP1, NID2, VWA5A, ASB2, SYNPO, HMCN2, SYTL2, AOX1, TBCD, CDH11, SRPK3, AKNA, SLC1A5, SPATS2L, TMEM109, NES, HEYL, NFATC4, ANXA3, ASAP3, TNNI1, ACTN3, ADAMTS1, DMPK, CRIP2, EFEMP2, TNFRSF11B, ARHGAP4, LUM, MT-ND3, ITGBL1, NHERF2, TGFB2, P3H3, CNN3, GP1BB, IARS1, FLOT2, CCNA2, CCNB2, VPS51, ARHGEF2, PNPLA3, GASK1B, XPOT, MBTPS1, EEF1G, CTSF, TRIM55, SH3BGR, EEF2, NPY, MFGE8, BGN, PRSS12, WARS1, SERPINF1, MAN1C1, LRRN1, AGRN, ITGA6, DNAJB4, COXFA4L2, COLEC12, SORT1, PGM1, KCNB1, PCBP4, GLB1, ZHX2, MORC4, COL14A1, GPC4, SMARCA1, STAC3, DAPK1, AIG1, MYPN, ARHGEF10, MYLK, HIP1R, PDCD4, SKP2, KLF2, PKDCC, EGR1, MYOD1, NTN4, PRR11, PDXDC1, TSPAN18, NARS1, USP11, LRRC17, CKAP2, CCNB1, SLC1A4, CARS1, GADD45G, IGFBP5, ARNT2, DIAPH3, DHDDS, CYP39A1, PTGIS, PCSK9, CSAD, NMRK2, DHRS3, ADAMTSL3, TRAPPC1, MKX, CASS4, LCN2, NCAM1, TENM2, DAG1, EVL, TRIB3, SMARCD3, ERFE, TTC3, NXN, ABI2, L1CAM, NEO1, LZTS1, MTHFD2, PALMD, ADORA1, PPIC, COL11A1, ADD3, RPS4X, PDLIM2, GTSE1, SORBS2, ASPM, FNDC1, KIAA1755, NCSTN, GJA1, CYB5R3, SEMA3B, FAM234A, IL16, CCDC3, DLGAP5, THBS4, AMT, OGT, FOXM1, MAN2C1, PARVA, FABP3, LMO7, ARHGEF17, ZNF703, CELF2, MAN2B2, CIT, OLFM1, GANAB, AARS1, HYI, RCN3, RCAN1, PGAP4, DNM1, GAS6, TPM2, RPL10, TXNIP, PPL, PACSIN1, TMEM25, CDKN2C, CTNNAL1, MYOG, GMPR, NCAPD2, B3GALNT1, NEB, PROS1, LDB3, FITM1, BEX3, SPARC, UNC45B, CCNI, IFFO1, ELN, NGFR, DAB2, CTNND1, CD24, PTOV1, NXPH4, TRIM72, DCLK1, WDR41, ERBB2, SSBP2, SPATA20, CRISPLD2, HES6, TRAM1, LHX8, MYO1D, SNTB1, LTBP3, A2M, SYNPO2, LRP5, MSMO1, HEATR5A, SUN2, PGM5, IFITM10, EPHB3, MYBPH, EPDR1, RNF144B, HDAC11, PIGK, MYL6B, ARHGAP6, MACROH2A2, WLS, SCN5A, DDOST, CHRND, FUOM, IGF2, SCARF2, TSPAN33, PHGDH, PTPN13, FHL1, FHL3, IDH1, PRUNE2, PRDX6, ARF5, NDNF, NPNT, SLC22A17, SERPINH1, CALCOCO1, RAB34, VASH1, AEBP1, ADGRA2, CDH13, EYA2, LHPP, MFAP2, RAB15, SLC44A2, TCF4, SYNC, KCNQ4, SMAD1, FIBIN, ARVCF, TNC, CSRP1, ALDH4A1, LAPTM4A, TRAPPC6A, NT5DC2, GNAS, IVD, TMEM98, SHMT2, LAMB2, HAPLN3, ALDH3A1, PRSS35, JDP2, FYN, UTRN, TNFSF18, IQGAP3, PSAT1, PID1, LENG8, SLC25A27, NFIB, TXLNB, FKBP8, TPX2, MT-CO1, HAX1, CTSD, GXYLT2, HJURP, MARCKS, TADA3, FKBP9, GPER1, GSN, RPS14, CASP1, JUND, SLC44A3, GADD45A, BCAM, ZNF668, RPS2, LAMA5, FGFR4, NR2F2, STC2, PLXNB1, MICAL1, PLEKHG5, CDH15, KIF20A, PLEKHA2, SERINC2, CYB5R1, RPL3, NKAIN4, MPST, ERI3, WBP1, ACTN2, ACTA2, ASNS, ATP2A1, PFKL, LDB2, LGR5, GPX8, RASSF4, APP, MAF1, DHCR24, ALDH1B1, CHST15, UBA7, TMEM45A, CHRNA1, AQP3, CDKN1B, GGCX, CDK1, COL12A1, OLFML2A, LBH, CAPN1, FRMPD1, HMG20B, SEL1L3, PXK, FIBP, IFI16, TAGLN, SLC47A1, ESYT2, SULF2, SLIT3, SLCO3A1, LANCL1, ACTG2, MYH10, TAF15, PSIP1, SYNPO2L, RDH5, PLOD1, NPR3, NNT, PPDPF, DOK7, ARHGEF25, SLC4A3, CDC20, NUCKS1, SDC4, MYH14, MYMK, CACNA1C, NOG, BMP1, MYF5, SORBS3, ITM2C, PLXND1, PPFIA4, NDST1, SCX, CCDC102A, EEF1A1, PGGHG, THY1, VWA1, MT-ND4, COL5A2, SESN3, SCRG1, SMO, POGLUT3, ITGA7, SHD, NFIX, CHRNB1, LIMA1, EPRS1, CSRP3, DMBT1, CAP2, ANKRD1, STMN1, FILIP1, RYR1, TBC1D2B, SLC2A4RG, PEBP1, SLC25A34, OBSL1, GALNT16, TCEA1, COL1A2, COBL, FRAS1, YPEL3, NET1, ADAMTSL4, RAD21, H2AZ2, ACTA1, COL8A2, EPB41L2, GABRA5, ARL4D, HSPB3, SLC6A9, IGFBP2, KIF20B, KCNK17, CLEC11A, RPS3, DMD, RPL13A, RHBDF1, AKAP6, ADAMTS12, DIPK1A, KRT80, PLEKHA6, CENPF, CRABP2, MYL11, PAN2, RARG, CREB3L1, VCAM1, VSIR, SLC25A1, EMP2, PDE5A, GPT2, CHPF, LIMS2, PTPRF, PRKCH, VGLL2, FAM178B, COL3A1, MEST, IGFBP4, RSPO1, IRX5, RPSA, TUFT1, TSC2, IRX3, MAP4, VASH2, ANLN, KREMEN2, TP53, MYL9, BCAS1, HSPB6, PKN3, OLFM2, BDNF, TBX1, NISCH, TNNC1, ACTC1, CPA4, TACC3, NUSAP1, BARX1, ENO3, SDC2, NT5C2, RTN2, ANAPC11, CRTAP, TNFRSF21, ABCA2, RPS6KA2, PPP2R3B, ABLIM3, MT-ND5, TP53I11, CAVIN2, PLA2G7, FBLN1, SLC8A3, KRT81, KIF11, KRT7, MAGED2, MAMDC2, KIF18B, ITPK1, INPP4B, COL18A1, PTPRS, SGSM2, ZNF423, CARNS1, CD200, SLC2A1, JAG2, MYOM1, RPS11, CAV3, ITGA11, TNNT1, CAVIN4, PLK2, CRYBG1, MAP3K6, PCK2, DPYSL2, PADI2, SMYD1, LMOD3, TPM1, OGN, NOTCH3, MCAM, CPXM2, KLHL5, PLEKHG2, THBS3, HR, EIF4EBP1, MRC2, ADAMTS15, CHAC1, CHRNG, TNS2, SCRN2, CYFIP2, TOP2A, DES, MT-ND2, CDKN1C, NUF2, PODNL1, PDLIM3, DEPDC1, SULT1A3, TGFB1I1, SLC7A7, MT-CYB, SSH3, NRP2, BIRC5, OAZ2, CLDN5, LRP3, TUBA4A, AFAP1, HERPUD1, AHDC1, MAGED1

Column: pone.0280649.s002.xlsx-TT_MA_10_-10_AT_0_05_DOWN_679-GeneSymbol
Genes (603): HMGA2, MYBBP1A, LGALS3BP, RHOB, CXCL3, PTGER2, PAQR9, ZNF710, SERPINB2, ABHD5, CLMP, SRGAP1, ATP13A3, KCNN4, CCND1, ANGPTL4, PARP12, QSOX2, MTAP, STIP1, DHX37, ATP1B1, DDX27, NIPAL3, PPP1R15A, MAP1B, XYLT1, HK1, CCDC88C, ABL1, NOP2, BZW1, ACSL4, PCDH18, GRIN3A, ARL4C, CPXM1, BMP2, CSMD2, TBC1D24, AHCTF1, NCALD, CCT2, MAP4K4, YWHAG, SLCO2A1, PHLDA1, SLCO4A1, DCN, TRIM35, PHACTR3, RGS2, TSHZ3, HGS, ASAP2, PBX1, VGF, PCDH7, KCNMA1, ABCF1, EIF4G2, GSAP, SOCS2, MFSD12, MMP12, MFSD1, SNX8, HS3ST3A1, PDCD6IP, RNF4, MME, TXNRD1, PPP6R1, NAT16, UGDH, EIF3B, LIMS1, HAS2, CPNE8, ASB6, PCP4, FKBP1A, CITED4, SQSTM1, WNK2, MYC, CREG1, ZDHHC13, PSMD11, LPXN, CAMKK1, GLDC, FURIN, KRTAP1-5, FOSL1, PITPNA, TOMM40, TRPS1, P4HA2, SPRED2, ARF6, TIMP3, VIM, ZEB1, TIPE3, NGEF, CYP4F11, PMAIP1, DKC1, RAB7A, SH2D5, ERRFI1, PSD3, UBE2O, PHLDA2, GSPT1, FOSB, SOCS3, SLC5A6, PEG10, RPS6KA1, TGFB1, EHD4, CRTAC1, SMURF1, TCF7, NUDT4, ISG15, CEP170, TSPAN6, CAPRIN1, LSG1, PDP1, NR4A3, ITPRIP, SMS, FKBP4, SLC9A7, SCARB2, APC, UBE3C, LIFR, MYO10, TGFBR3, AHRR, TCP1, MYEOV, MFSD2A, HMGA1, STX1A, BASP1, RASA3, ETV1, BIRC2, FGFR1, SERPINE1, C10orf90, FJX1, CLCF1, RBM19, PTGS2, METTL13, PRNP, CBR1, ATOSB, FRMD4A, BAG3, LRIG1, GPAM, KLHL18, PUS7, ACLY, ATP2A3, FNDC3A, GBE1, HIPK2, GTPBP4, CDC37, PPP1R3C, CBLB, TFPI2, HYCC1, CPT1A, NREP, H2BC12, ZNF503, LRRFIP1, BPGM, AGPAT5, CD83, SLC20A2, NOTCH2, IFI30, PODXL, NAA15, SLC19A1, MTDH, M6PR, RRP9, TYMP, SRXN1, THBD, B2M, NRG1, ELK3, H1-0, PANX2, LRRC59, METRNL, SPRY4, DUSP6, AMPD2, NIBAN2, HOXC10, WDR43, DHX15, TRABD, DDX56, DCAF1, ANTXR2, CTSK, HECTD1, ACKR4, CHSY1, ACTG1, EIF4G1, ALAS1, DOT1L, CACYBP, TRMT6, MYO9B, EIF4E, ALDH1A3, SERBP1, FRMD6, HM13, MRPS6, KLHL21, NCLN, EIF4A1, LYAR, ATP6V0D2, RMDN3, P4HA3, SLC35E4, LYPLA2, CCT8, SAFB, LRP8, DUSP7, SLC22A4, PNP, RASA1, PPIF, SLC39A14, GATAD2A, ATP6V0B, SPHK1, PLAUR, HNRNPU, EIF4H, HSPH1, TNFRSF1B, RBP4, IQSEC1, CTSH, DHX30, ABTB3, GFPT2, DYNC1LI1, CCT5, ELAC2, DUSP4, NR4A2, ETS2, SLC20A1, GPN2, MCL1, ELOVL1, SOD2, ARHGEF40, IARS2, GHR, BLTP3B, SMOX, LMNA, PSMA7, PPP1R3B, TNFRSF10B, PDGFRA, CBL, TAB2, DCTN1, SLC5A3, EMP3, G3BP1, CYP1B1, NCDN, PTP4A1, ANPEP, ARSJ, ALDH1A2, SEMA7A, RCAN3, VEGFA, SUPT5H, BCL2L1, LRRC8C, HSF2BP, GNL2, UTP25, PPP1R18, MLC1, MYO5A, CYLD, PURA, RGCC, B3GNT2, ST7, CSF1, IFI6, MMP10, IER3, IGFBP3, KIF3C, UHMK1, FXR2, EDEM2, CSPG4, ATP2B1, PDCD11, SLC16A3, YES1, LIMD2, CDC42SE1, IFRD1, IRS2, MMP14, SATB2, ANGPT2, DHX9, GPD2, LAS1L, AEN, MMP3, AMD1, DRAP1, ATP6V1G1, KIF3B, IFNE, RRP1, TWIST2, PXN, PROCR, SLC4A7, C2CD4B, UHRF1, SLC25A22, IMPDH1, ACTR3, TENT4A, USP24, PDLIM4, RGMB, LMO4, RRS1, HYPK, KLF6, PPM1G, KCNJ15, DENND3, PLAT, CSTB, BICD2, DDX3X, USP36, CLUH, RBM46, CD68, SPRY2, RNF40, ZBTB21, NOLC1, SLC16A1, ADGRG6, FTL, C2CD4A, DBN1, DKK1, CHST2, HOXD10, NAMPT, ISG20, JARID2, KIRREL1, PARD3, PLEKHO1, UPP1, GJC1, CDH2, KCNK10, SIPA1L3, PLA2G4A, HBEGF, TRAF1, ARL4A, ALK, CSRNP1, KDM2A, NAV3, TMEM87A, KITLG, PRG4, TRIB1, CAPN2, PTGIR, KDM1A, FUS, DDX39A, HTRA3, CLIC1, EPG5, RTKN, NUFIP2, SOX4, C2CD2, HARS1, FTSJ3, SLC2A3, SMIM3, GNA13, DNAH17, NR1D1, SRPX2, PNO1, PFKFB3, GPAT4, KDM6A, KIAA1217, VCP, GRN, PDE12, VARS1, UTP4, TSC22D1, DCTN5, MAP2K1, ANXA5, GNB1, OAF, STRN4, HSPA8, DDX21, EZR, CNPPD1, TBL3, PRDX1, NEFM, MORC2, ETF1, ENTPD7, VDR, RRP12, FGF18, MIDN, SMN1, PES1, CEBPB, PSME3, MAGI1, PDE2A, ZNF618, NUP50, GPRC5A, PARVB, HMOX1, ELOA, AMBP, TFRC, CCT4, VEGFC, MCFD2, MTCL1, PRPF3, WNT9A, ADRM1, ABCE1, LRRC15, BCL9L, A4GALT, ARC, TSR1, NTM, UHRF2, MAP2K3, HCFC1, SMURF2, MMP9, FMNL3, FBRS, NSUN2, PDPN, GDNF, FGF16, DNAJC11, TNIP1, TBC1D9, LIMK1, CDKN1A, MSN, CEACAM6, CXCL1, MBNL1, PTK2, MAST4, BYSL, ADM, HOXA10, TPM4, NOP56, TP53BP2, PNMA1, NEK7, GBA1, DISP1, PTGER3, RAN, TMTC3, PPP1R14C, LETM1, SLC6A8, ORAI1, ITGA5, OASL, BIRC6, MMP2, RTN4RL2, ACTR2, SLC3A2, TMEFF2, TLR4, CBX6, TNFRSF10A, CDH17, ACTB, CA12, C1QTNF1, AGO2, PTPN12, ERN1, IL13RA2, CD44, SLC23A2, MDM2, CACNA1A, NR1H2, ODC1, UTP20, MMP1, RGS16, LMX1A, NUCLEOLIN, HSP90AB1, TRPC6, PLAU, FHOD1, ST3GAL4, ZNF281, PCOLCE2, ABCC6, SLC44A5, HOXA7, DPP9, YWHAZ, LRRC4, LY6E, MAPRE2, KLF7, AFF1, ADRA2A, PCDH9, CPM, SYNJ2, AUP1, HEATR1, TPM3, SLC66A1, GKAP1, CCDC86, NOB1, TBX3, IL17RC, LRFN4, IL18R1, IER2, EAF1, CD70, HAS1, DHX32, NOL6, DLK1, ATP11A, EVA1A

Column: pone.0280649.s005.xlsx-TT_MA_10_-10_AT_0_05_147genes-Unnamed_1
Caption: orthologs of these 147 DEGs using the Ensemble database and identified 125 such orthologs (**S5 Table**)  List of human one-to-one orthologs differentially expressed only in TT and MA.Thirty-nine genes were up-regulated and one hundred eight genes were down-regulated.(XLSX)  Click here for additional data file
Genes (136): HDAC5, TNPO1, RGS16, COPS2, CDK1, PRSS12, C11orf68, SCYL1, AP3B1, RAP2C, A2M, DPY19L4, ST3GAL4, POT1, DARS1, SDF4, EIF1AY, BUB3, NFYB, NEXN, LARS1, ARHGAP12, ASNSD1, AAMP, IFT80, GMFB, DDX56, RBBP8, MEF2A, EPS15, ADRM1, TAX1BP3, CCNG1, FARSA, GPBP1, COG6, CSTB, NAPA, CEP57, PDCD4, METTL14, TRIM47, TBC1D15, SACM1L, TOP2A, DYRK2, CGGBP1, STK3, CTDSPL2, DLGAP5, SLC25A27, RAB18, ECT2, ADAMTS15, SPHK1, CTNNAL1, OGT, SLIT3, CFL1, DHX29, SLC44A1, LGR5, USP53, ADAMTS12, USP16, ORC3, CHMP5, SMG5, ANXA1, RPAP3, OXR1, LAMA2, HAT1, TXNIP, RNH1, BSG, ADD3, CAPZA1, COPB2, EIF2S2, FKBP4, ANLN, SEPTIN11, CSDE1, CKAP2, DCUN1D1, ITGBL1, PLK2, ABCA1, EHD1, FAM3C, ATF2, SMARCA2, CLK1, CBR1, SERTAD1, SEPTIN9, LMO7, SNX13, SLU7, PJA2, MAP7D1, EGR1, PSMD3, SOD3, SEC23A, GPNMB, BOP1, CLIC4, FSTL1, OAT, OXCT1, SCAF11, EPB41L2, SMARCA1, KIF11, PPP2R1A, PTPN13, DIPK1A, TOM1, SH3BGRL, KRT5, ARHGAP5, RETREG2, MAP3K7, FNTB, ARPP19, ARL1, PDS5B, TBCK, INTS8, TCEA1, PREB, DEPDC1, CEP162, ST6GALNAC4

Column: pone.0280649.s001.xlsx-MA0h_vs_AT0h_MA_UP-GeneSymbol
Caption: Compared with AT(0h), 1459 genes (833 up-regulated, 626 down-regulated) were differentially regulated in MA(0h) (**S1 Table**)  Differentially expressed genes in un-stretched TT, MA, and AT cells on the stipulation of CON-A.(XLSX)  Click here for additional data file
Genes (710): CHST15, ASTN1, IGFBP6, FBLN7, AFAP1, S100A2, SPATS2L, NPY, AHDC1, MT-ND2, PTGFR, COL8A2, ASB5, VASH2, MFAP3L, ABHD4, VASH1, ANK1, PPL, MFAP4, RPS2, ATP1A2, NID2, ESYT1, ATP5MC2, EVL, MT-CO1, HSPB3, MYOZ2, MAGED1, SYTL2, GSTA4, CAND2, FIBP, CALCOCO1, MT-ND3, IGFBP5, RGMA, PTPRF, KCNB1, CORO6, DPYSL2, VSIR, MXRA8, AIG1, SULF1, SHMT2, LDB3, TENM2, TNFSF18, CD82, FRMPD1, EEF1A2, FBN2, MAB21L2, MRAS, PCK2, PTPRS, ITM2C, PNPLA3, MAN1C1, DES, ASB2, TNNC2, STC2, SLC7A7, SSH3, LPAR1, SUN2, CDK1, ASPN, CCNI, SCX, SDC4, LMO7, SNX18, PLK2, TNK2, HAPLN3, ZNF395, RPL3, PROS1, SMYD1, INPP4B, TXLNB, COL18A1, APP, USP25, PLEKHA2, PPFIA4, HMG20B, KCNQ4, NMRK2, NET1, IGFBP2, DLGAP5, PTK7, BTBD2, NEXN, RAB34, CYRIB, MYBPC3, TPM1, MYH14, LAMB2, CAP2, XIRP1, BCHE, MYOG, SEMA6B, CDKN1C, DHCR24, MYPN, COL6A2, ANAPC11, IARS1, MEST, ADAMTS7, LAPTM4A, PPP2R3B, PSIP1, RPS20, IGF2, SLC25A3, RPS12, DOK7, SORBS2, OLFML2B, PBXIP1, CSRP3, FHL3, FBLN1, MYL2, PACSIN1, NFIX, SLC2A1, DHDDS, AEBP1, PPDPF, SKP2, RPL4, LIMA1, DHRS3, AKR1C1, RYR1, EIF2D, HIF1A, NT5DC2, SLC8A3, ADORA1, SNTB1, TCEA1, LRRN1, PYCR1, MT-ND1, VAMP5, ACTG2, HDAC11, LGR5, PLEKHA4, ANLN, TUBA4A, CCN2, LIMCH1, PTPN13, ZNF423, PCYT1B, HJURP, KIF20A, AGRN, SMPX, CHRNB1, MSMO1, ITPK1, FADS3, NT5C2, CNN2, SCRG1, MCAM, TACC2, ARVCF, RBM24, FOXM1, BCAS1, KCNK17, RASSF4, TMEM38A, MKX, ADGRA2, SYNPO2L, NOTCH3, ITGBL1, MYOM2, MYH8, MYL1, CPA4, FGFR4, AKNA, GNAS, COL3A1, MYL6B, CYB5R3, FITM1, PGM1, ADGRG1, LRRC17, PDGFB, LSP1, ABLIM3, ALDH1L2, CCL3, LDB2, ARHGAP9, SIX2, FGGY, NHERF2, PCBP4, ACTC1, ADAMTS12, PABPC1, FYN, GP1BB, AIF1L, FAM171A2, MYL4, MYOD1, INPPL1, RCSD1, COMP, FADS1, PDLIM3, RPL7A, OGT, PLA2G7, DMPK, EEF1G, GANAB, BDNF, LAMA5, HEATR5A, NNAT, CDK5RAP3, PTOV1, TSPAN18, VSTM4, EPB41L2, BCAM, UTRN, MAGED2, DCLK2, CKAP2, RPL13A, TOP2A, SERPINA3, CDK2AP1, MYH10, MICAL1, POPDC2, NCAM1, ITGA6, ARHGAP4, AOX1, MAMDC2, MYOM1, MYH1, SERPINH1, TSPAN15, SLIT3, TXNIP, DAB2, CASQ2, ELN, MT-ND4, LUM, SLC44A3, IGFBP4, FXR1, DEPP1, PITX2, TBX1, PCOLCE, PRDX2, ARHGEF2, LIMS2, CEBPD, PRC1, APOC1, TLE2, MT-ND6, CTSD, RAB15, COL5A2, TMEM45A, COL14A1, LRRC8B, TCAF1, OGN, IDH1, RPL7, ARNT2, PKN3, PARVA, TNFRSF11B, SSC5D, FNDC1, C10orf71, GPER1, SLC1A4, RPL31, FILIP1, RPL18, GJA1, PADI2, SLC25A23, LBH, PPP3CA, CCNY, GXYLT2, MEGF10, CASP1, IFFO1, TMEM169, RCN3, MKI67, FSTL1, CAVIN2, NOD1, FLOT2, VCAM1, ANXA3, SMAD1, MTSS2, CNN3, RPS14, COBL, HERPUD1, DCLK1, ARPP21, BIRC5, SCN4A, STMN1, LHX8, IRX3, MYH2, KIAA1755, JDP2, ERI3, BARX1, LURAP1L, DYSF, MYO18B, CACNA1S, NGFR, TP53, CCDC80, AURKA, CHRNA1, ENO3, KCTD15, ANKRD10, NES, YPEL3, ZNF703, CHPF, ALPK3, IVD, EGR1, TPM2, RPS4X, LTBP3, SESN3, HTRA1, MAP4, CHAC1, SEMA4C, AKAP6, RPL10A, EMP2, VLDLR, PRUNE2, TNNT3, SULF2, CTNNAL1, THBS4, RPLP0, MYL11, ESYT2, PLEKHG5, DEPDC1, MFAP2, ZNF106, CYB5R1, SYNPO2, PRSS35, IFI16, TNNI1, NXPH4, DIRAS3, SORT1, NUCB1, PTGIS, TSC2, NDNF, RACK1, NOP53, H2AZ2, NISCH, POPDC3, ARHGAP6, COPZ2, SMARCD3, CLDN5, PODNL1, SFRP2, DAG1, MXRA7, CHRDL2, CDH11, GALNT16, ADAMTS15, CHRND, ATP5PO, PDLIM5, FIBIN, NXN, MYO1D, MYMK, SLC44A2, MARCKS, TUBB2B, SCN5A, POPDC1, MYH3, BMP1, SPARC, ALDH3A1, PDLIM2, COL1A1, GGCT, STAC3, CALD1, FHL1, COX4I1, MYBPH, EDNRB, OLFM1, CCNB1, OLFML2A, GPT2, LITAF, ATP2A1, TTC3, EIF3E, RPS23, ANGPTL5, PDE7B, IGFBP7, PTGDS, SMO, CDH15, ITGB6, ACSL3, L1CAM, EEF1B2, LGALS1, MAN2B2, NRP2, RPS3, MEF2A, TSPAN33, LRP3, WFDC1, GALNT12, CMBL, CRYBG1, ANK3, TRIM9, CRABP2, CHRNG, PEBP1, TNC, IFITM10, JAG2, EGLN3, DAPK1, RBM20, CRIP2, RAPSN, ATP5F1A, WARS1, KRT80, CELF2, FUOM, SRPK3, RPL12, TRIM25, CAV3, ACTN3, CASS4, LTBP4, UNC45B, MORC4, COL12A1, SLC16A2, EYA2, LANCL1, KREMEN2, PALMD, SLC2A4RG, NUCKS1, ACTA1, EEF1A1, ALDH1B1, HR, SDK2, CPXM2, LAMA2, EPS8, RTN2, ANKRD1, MT-CYB, TNNC1, IDH2, ABI2, EFEMP2, CD24, COXFA4L2, PDCD4, TMPO, DNM1, HEYL, CDH13, PKDCC, PCSK9, PDE5A, ITGA7, ASNS, RDH5, KRT81, MIMS2, TRIM72, SNURF, PHGDH, RPS11, DLL1, ASAP3, EDIL3, SELENOW, RPL17, MYL9, NNT, PRDX6, IRX5, DMBT1, NCAPD2, NUAK1, NKAIN4, RAD21, SYNPO, CYFIP2, UQCRH, KRT7, TNS2, CARS1, AJUBA, ADD3, SERPINF1, SLC25A6, ZBTB18, NPR3, IL34, SLCO3A1, MT-ND5, PVALB, FKBP8, GAS6, GADD45G, COL6A1, VWA5A, SERINC2, CAPN1, CDC20, THEMIS2, SLC25A34, MEDAG, A2M, ACTA2, TRIB3, SLC25A29, EEF2, RCAN1, ITGA11, OGDHL, TRIM55, COL1A2, CTHRC1, MYBL2, SFRP4, CCNB2, BIN1, FMNL1, HMCN2, BGN, SREBF2, RBFOX1, HES6, RARG, CNOT12, LMOD3, ARF5, APOE, FADS2, AARS1, IGSF8, CAVIN4, ARHGEF6, NUPR1, CSRP1, MT-CO3, TNFRSF21, ZNF668, FHOD3, THBS3, BEX3, NUMBL, FLOT1, SREBF1, SLC47A1, OBSL1, XIRP2, CENPF, PSAT1, SYNC, CDCA7L, NTN4, HJV, ABCG1, DNAJB4, SYT17, TAMALIN, MRC2, COL11A1, CARNS1, NR2F2, CPE, TAGLN, ACTN2, NDST1, SYNM, CYP39A1, ANK2, RPL13, KLHL41, NEB, SHD, RBM38, KLHL5, ZHX2, SEL1L3, TMEM25, ITGB1BP2, OLFM2, TRAM1, NEO1, RPL10, HRC, NCOA1, ABCA2, CXXC5, TACC3, PLXNB1, FMOD, HYI, SLC6A9, SLC1A5, WWC1, MFGE8, MYF5, CKB, PAM, TEAD4, SDC2, TNNT1, KLHL40, MAF1, S100A4, HSPB6, RPLP1, PRSS12, LAMA4, RPS6KA2, KRT83, FRAS1, FOXO6, GPC4, ADAMTS1, VWA1, COL15A1, VGLL2, RPS4Y1, PGGHG, CRISPLD2, SGCA, LCN2, FAM178B, EIF4B, TSPAN9, TNNI2, SLC25A27, THY1

Column: pone.0280649.s001.xlsx-MA0h_vs_AT0h_MA_DOWN-GeneSymbol
Genes (563): C10orf90, MDM2, MAP4K4, PTGS1, LGALS3BP, ETS2, ELAC2, SLCO2A1, HAND2, PSD3, TGFBI, SLC35G1, ADRA2A, TFPI2, IFNE, HYCC1, EAF1, WNT2, IQSEC1, CD44, SLC35E4, TUBA1C, METRNL, PCP4, ST3GAL1, NCLN, BST2, LARP4, CACNA1A, PAQR9, LMX1A, MYO10, PFKFB3, ACTR3, AEN, PLAU, NCDN, HAS2, DKC1, SPHK1, ITPRID2, ZEB1, THBS1, SAT1, DUSP6, PROCR, DOT1L, DBN1, CBLB, ITGA2, LCP1, KCNN4, PDPN, ARL4C, MMP14, FAM107B, KITLG, BRINP1, SLCO4A1, FOXP1, NOL6, CYP1B1, PPIF, HS3ST3A1, KRT5, EMP3, ISG20, LRP8, ATP13A3, ERRFI1, TNIP1, IL11, QSOX2, SLK, SLC20A2, ID3, TBX3, HOXA7, SACK1G, SCG2, H1-0, SPRY4, IL1A, SMOX, PES1, LPXN, MAP1B, PDGFRA, DCN, MCFD2, CAPN2, DDX39A, MBNL1, SUPT5H, PLEKHO1, FRMD4A, MFSD12, NOP56, SRGAP1, PPP1R18, MMP10, IER3, ADM, GRIN3A, CCND1, HNRNPU, PUS7, GFPT2, YRDC, KLF6, ITPR3, NR1D1, RRP9, HMCN1, VGF, NEFM, ITPRIP, TBL3, CYTH1, SLC2A3, FGFR1, TRPC6, P4HA2, IFI30, RASA3, DDX27, CDKN1A, NUP50, SPRY2, ARHGEF40, METTL13, STX1A, GADD45B, LAMC2, PODXL, TENT4A, B2M, ATP2A3, GDF6, TMTC3, PDE3A, FXR2, RND3, ADAM19, TIPE3, GBE1, SERPINE2, SLC4A7, SLC16A1, THBD, C3, SMS, TGFB1, CPM, BASP1, CSMD2, SERPINB2, DNAH17, PPP1R14C, KCNJ8, CBR1, PTP4A1, SFRP1, TIMP3, SUSD2, GPR68, APC, EZR, RAI14, CA12, TBC1D24, ALK, WDR43, ISG15, HAS1, DKK1, MMP3, EIF4G2, SLC6A8, PURA, VCP, SLC16A3, GHR, YWHAG, B3GNT2, SEMA7A, FJX1, SKIL, XYLT1, NR4A3, DRAP1, PDE2A, GPNMB, AMD1, EIF3B, ZNF281, ANPEP, STRN4, BMP2, ANXA5, WDR1, KCNJ15, RAB7A, ELOVL1, DUSP7, DPP9, MAGI1, FGF7, KDM6A, MYBBP1A, UHMK1, AGO2, ANTXR2, ANGPTL4, A4GALT, NR4A2, ERN1, PHACTR3, ANKRD52, TRIM28, HK1, LRRC15, DENND3, TNFAIP3, PPM1G, YES1, NREP, ATP11A, MRPS6, RTN4RL2, ASB6, IER2, SERPINE1, RBP4, CEP170, FGF16, ACKR4, PMAIP1, PTPRH, PIK3R1, STMN2, CHST2, KLHL29, TSR1, HSPA8, PALLD, IL13RA2, RHOB, RGS16, ATP6V0D2, SRXN1, SH3PXD2B, WNT9A, RARRES2, RGS2, GATAD2A, SH2D5, BPGM, FBLN2, EHD4, GDNF, C1QTNF1, IFRD1, VIM, RGCC, PTBP1, NIBAN2, CPT1A, TBC1D9, CBL, HMOX1, MMP1, CYGB, PPP1R3B, UHRF2, LIMD2, SH3BP4, TP53BP2, FOSL1, PTGER2, NAMPT, HSD11B1, TRIB1, UGDH, PARP12, ARHGAP31, BCL9L, ABHD5, H2BC12, LRIG1, GBA1, NSUN2, MDN1, ZNFX1, CDH17, TFRC, SYNJ2, PGF, PCOLCE2, FKBP1A, TGFBR3, TYMP, PLAUR, NR1H2, HNRNPAB, SOCS3, LTBP1, IRS2, ODC1, CLIC6, ABCE1, SMURF1, NIPAL3, HOXA10, ALDH1A3, UPP1, PRG4, PRDX1, TWIST2, TAFA5, PPRC1, NBL1, BCL2L1, HMGA1, KRT6A, ITGA5, GSPT1, SMURF2, AGPAT5, ATP2B1, SOX4, GPAM, TLR4, PLXDC1, GDI1, WNK2, PTGIR, AFF1, DUSP14, IGFBP3, RGMB, GLRX, UAP1, IFI6, ASAP2, ALAS1, CEACAM6, USP36, CAV1, NCALD, KIF3B, MAP2K3, OASL, NOP2, BICD2, FMNL3, PHRF1, HBEGF, SST, VEGFA, GPD2, SLC25A22, LRRC59, ABL1, ATOSB, DHX32, VEGFC, ACTG1, GREM2, ABCC9, GKAP1, CSF1, LRRC8C, PLA2G4A, LY6E, MTAP, FHOD1, SIPA1L3, NUFIP2, TCP1, TNS3, NUCLEOLIN, GALNT17, CLMP, URB1, PNP, KLHL21, CTSK, NTM, ZBTB21, LTBP2, CFD, RRP1, RHOF, MYEOV, LIF, ACSL4, RMDN3, DGCR8, CPXM1, NAT16, PTPN12, FKBP4, EMC3, IVL, ECE1, CAMKK1, RRS1, SMIM3, PCDH18, IL6, DUSP4, BIRC2, HTRA3, MSN, SLC44A5, PPP1R15A, HIPK2, MCL1, C6orf132, TRPS1, RPS6KA1, PPP6R1, NCEH1, IL33R, PXN, PHLDA2, CLIC1, PRRC2C, HSPH1, LETM1, ADGRG6, EIF4A1, HOXC10, MYO9B, IL1RN, ZNF710, C2CD4A, NEK7, LRRC32, CYP1A1, MFSD2A, CSRNP1, OAF, MYO1E, CYP26B1, PCDH7, FGF18, FURIN, ID1, EIF4G1, SOX13, FTL, DDX21, AREG, SLC22A4, OSTM1, ACTB, LMCD1, HCFC1, SLC20A1, CLUH, GDA, TNFRSF1B, TCF7, MAP2K1, TSHZ3, SQSTM1, UTP20, DLK1, MMP12, ANGPT2, PLEK2, ATP6V0B, TIPARP, TXNRD1, CLPTM1L, GPAT4, M6PR, LIMS1, HSP90AB1, HMGA2, FNDC3A, KIF3C, SNX8, JARID2, PRRG4, HYPK, GPRC5A, NGF, CCN5, MGA, DHX15, RBM46, FOSB, LIMK1, FRMD6, ADTRP, TMEFF2, ENTPD7, MMP2, MLC1, HECTD1, PHLDA1, CD70, ZYX, PDP1, ARC, CEMIP2, ALDH1A2, CSTB, TNFRSF10B, KLF7, C2CD4B, PTGS2, PRSS23, SDC1, CD83, PEAK1, CDCP1, RANGAP1, CTSH, DHX30, ELK3, ABTB3, IL17RC, VDR, GTPBP4, LRRFIP1, PRPF3, C2CD2, SELENOP, PCDH9, RBM19, TSC22D1, ELOA, HM13, TTR, CYP4F11, SOD2, KCNMA1, ADRM1, LYAR, MAFF, CLDN4, ACLY, CHST11, CYP3A5, EPG5, ACSL5, MMP9, CXCL1, CSPG4, KRT75, ST3GAL4, ATP1B1, GJC1, NDRG1, MAST4, ZNF503, ATOH8, TAGLN2, PIWIL2

Column: pone.0280649.s001.xlsx-AT0h_vs_TT0h_TT_UP-GeneSymbol
Genes (857): OGT, UTRN, CD200, IRAG1, PIGK, CYB5R1, SFN, ADD3, SCRG1, EGR1, PXK, GPC4, DAP, LFNG, SLC38A4, BDNF, AARS1, GASK1B, H2AZ1, MYBPH, KCNK17, TNNT2, PLAC9, IRX3, RPL3, IQGAP3, SLC25A1, HAPLN3, SERPINH1, RPLP0, TUBA4A, IDH2, GADD45A, LMOD3, NXPH3, PGM1, BGN, TFAP2A, FANCI, PRKD1, CDK1, SREBF2, RAPSN, IRF6, RDH5, IFI16, SRPK3, MCRIP1, ITM2C, MYO1C, LMOD1, SEMA3C, IGF2R, EFEMP1, MID1, NUPR1, NDNF, TRIM55, MXRA7, MT-CYB, KRT5, ASPM, TNNI2, PALM, KIF1A, TK1, NPY, DYSF, S100A2, LCN2, ENO3, LAMC2, ASAP3, ARNT2, SHD, SMOC2, LIMA1, COL4A1, NTRK2, PDLIM3, FBLN7, KIF2C, DPYSL3, COBL, TNS2, TNNC1, EPB41L2, ADAMTS15, EYA2, LMO7, ADAMTSL3, MYH9, SLC25A6, VCL, H2AZ2, LRRC1, TIMP1, FIBP, FITM1, MYO1D, THBS3, PBXIP1, B3GALNT1, ARHGEF2, CHRNG, SLCO3A1, EIF4B, POGLUT3, BUB1B, SERPINF1, NEO1, CDH15, LHX8, OBSL1, TACC3, MAN1A1, KCNE4, RECK, FLNB, PLEKHA2, OLFM2, CHRDL1, OLFML2B, FLNA, LRRN1, DSG2, CRIP2, TNS4, RARG, RAB15, RABL6, SLC25A23, EPS8, NXN, RPS23, ADCY7, IGFBP5, CEMIP, SERINC2, NT5C2, TGFB1I1, ACSL3, LAMB3, KIF18B, MEGF8, RPSA, SLC8A3, ARHGAP21, SESN3, ID4, TMEM59L, CACNA1S, ESYT2, ESYT1, MYL1, EPRS1, LASP1, HR, TUBA1A, PAWR, MYH14, FGFR4, COL16A1, RTN2, CD151, SORBS2, DSP, ABI3BP, CPZ, CSRP1, AIG1, ITGA7, IGFBP7, CPE, NARS1, ADGRG2, SHMT2, NANOS1, CD24, RPL9, TOP2A, SDC3, CAP2, INPPL1, IGSF8, NPDC1, SERPINA3, DEPDC1, RPS29, MYOD1, ACTC1, MT-ND3, ITGAV, SGSM2, ACTA2, CHST15, TBC1D2B, KIF5B, LAMA2, PLOD1, PYCR1, HYI, GPT2, CCNA2, CTNNAL1, PSRC1, PLXND1, IGF2BP2, MKI67, YPEL3, MCAM, RAB34, PTPRS, MYH2, OGN, RYR1, RPS4Y1, PDLIM2, DLGAP5, FSTL1, IVD, ERI3, DAAM2, NEB, FUOM, PDZD4, LGR5, CASP1, ABCA2, ADCY6, TGFB3, TRIM72, COL5A1, STT3A, STAT1, SPAG5, KCNQ4, IDH1, RPS11, CSAD, ITGBL1, ANKRD1, EMP2, MAGED1, MAPKAPK2, ADGRD1, COPZ2, CRTAP, FOXS1, MT-CO3, TPT1, COL14A1, MYL4, LAMA4, COL15A1, NDST1, TMEM123, MAMDC2, EIF3E, TPM1, SLC1A4, ABLIM3, ITGB6, RPL7A, ARHGAP11A, VLDLR, CHRNA1, A2M, LAMB2, SPINT2, KRT8, SFRP2, DHRS3, MYL6B, GAS6, PALMD, ARPP21, WDR41, PRICKLE1, RPL31, ALDH1L2, THY1, TMPO, MT-ND6, BTBD2, TGFBI, LITAF, PDCD4, SYNPO2L, TSC2, HSPG2, LIMS2, FZD7, SSH3, SULT1A3, DAB2, CDH13, VASH1, TBX18, SYNE2, CDKN2B, ITIH5, EEF1A1, PROS1, SNTA1, CHD3, KRT16, MT-ND1, SDC2, MYLK, TSPAN18, ARL4D, NT5DC2, CILP2, CIT, SLC7A7, ALDH3A1, PLEKHG2, EPDR1, DAPK1, MT-ND2, LSP1, TAGLN, RASSF4, TYMS, CHRDL2, MEST, SLC1A5, LHFPL6, CHRND, NFIX, NET1, GLIPR2, MTCH1, DHCR24, GNAS, KCTD15, KIF20A, CPXM2, EGLN3, SMARCD3, CRYBG1, FGL2, MSMO1, CDKN2C, PPDPF, ZNF423, CLDN5, XIRP1, LAMA5, BIN1, EPHB3, GMPR, ANXA11, ACTA1, ITGA11, UGP2, EVPL, COL17A1, TNFRSF21, TTC3, SLC38A10, WARS1, AKR1C1, DHDDS, HMCN2, HERPUD1, SERPINB5, FLOT2, COL4A2, IL34, KLHL40, PHGDH, SMO, EMP1, STMN1, IFITM10, SELENBP1, SYNC, DAG1, APLP2, L1CAM, SKP2, PADI2, CNOT12, CHPF, KRT15, SLC16A2, LRP3, SULF1, ENAH, PRDX6, MYL9, AEBP1, CDH3, AQP3, GALNT3, USP25, MFGE8, CRYAB, FBLN5, LGMN, ACTG2, P3H2, SOD3, STAC3, PACSIN1, MIDEAS, TPX2, GALNT16, MEGF6, SPTAN1, PTPN13, ARHGEF17, FYN, GADD45G, HMG20B, APOC1, DIAPH3, TENM2, CTNNBIP1, BMP1, WFDC1, CD248, ZNF395, PVALB, PKDCC, PGGHG, TREML2, COL18A1, MYH3, TGFA, CAV3, CRIM1, APOE, RRM2, TMEM254, NGFR, ADAMTS7, RPS6KA2, PDLIM5, SORCS2, TP53I11, CCDC3, MAN1B1, PRSS12, SDC4, ACTN3, CENPF, CDK2AP1, JUND, KIF11, PCK2, MFAP4, VSIR, SORBS3, BIRC5, AKAP12, CALD1, ZNF106, COL11A1, ADORA1, CCNB2, KLHL41, SELENOM, PCBP4, VCAM1, KRT14, PCDH1, MYPN, MYH1, PABPC1, EMILIN2, PCSK9, SGCA, PEBP1, MYBPC3, LTBP4, TMEM45A, SUN2, PKMYT1, CHID1, SULF2, NCSTN, FADS2, TBX1, CAPN1, EIF2D, MT-ND4, GJB3, RPL8, ENTPD4, TPM2, UBA7, MAP4, COMP, MYMK, PDGFB, PLXNB1, TXLNB, COL3A1, FRAS1, MGP, ANAPC11, TBCD, PSAT1, EPB41L4B, RPLP1, TSPAN11, RCAN1, IFFO1, ALDH1B1, TRIB3, TSPAN2, IL20RB, FNDC1, FHL1, CAVIN4, CNN1, CSRP3, FILIP1, TACSTD2, LAMA3, TNC, NES, MORC4, FOXM1, CTSF, MARCKS, VASH2, MKX, RPS2, LHPP, VWA1, VGLL3, DDR2, SPATS2L, LUM, RPL7, MAF1, TPD52L1, FABP3, CRISPLD2, PRSS35, COLEC12, ELN, TCEA1, ECT2, IGF1, TSPAN33, LURAP1L, CACNA1C, RACK1, DDOST, WFDC2, SLC2A4RG, CARS1, LENG8, MAGED2, ARHGEF25, CRABP2, PPL, CHAC1, SVEP1, PTGFRN, PARVA, PFKL, PODN, PRR11, MYH10, HEYL, POSTN, LTBP3, ADGRA2, EEF1G, NID1, ACAN, HSPB1, ACTN2, ADAMTS12, WLS, ASPN, TNNC2, FBLN1, ARHGEF10, ITPK1, COL12A1, THBS4, PLA2G7, TP63, NHERF2, DOK7, PPFIA4, CREB3L1, KCNB1, CERCAM, TNFRSF11B, MYOG, HEATR5A, MFAP5, USP11, CDH11, ANLN, AKNA, FRMD4B, PTGDS, MYH8, KRT6A, GPER1, AOX1, COXFA4L2, MYL11, RHOJ, CDH1, HJV, SLIT3, JAG2, RPS3, MFAP2, SMTN, KRT4, FXYD6, MAOA, DAAM1, SLC6A9, LBH, CEBPD, FKBP9, ISLR, RPL27A, PRUNE2, RPS12, COL1A1, PPP2R3B, APP, PTOV1, PRELP, KIF20B, NPR3, NOD1, KRT7, NXPH4, ADAMTSL4, KRT81, NCAPD2, ASNS, ERFE, MT-ND5, CCNI, BCAM, SRGN, KLHL2, SMARCA1, RPL13A, IRX5, MAN2B2, SCN5A, ADAMTS1, MT-CO1, ADGRG1, RSPO1, FMOD, COL8A2, FRY, DMPK, CYP39A1, DNAJB4, PDE5A, IGF2, ARVCF, ALPK3, HAX1, HES6, TNNT1, MRC2, NCAM1, PLK2, AJUBA, VCAN, MYO18B, NCAPG, RCN3, JAG1, MYF5, PTGIS, SEMA3F, CTNND1, FIBIN, NCAPG2, SCX, PCSK5, PTPRF, TMEM109, VWA5A, COL1A2, ENC1, IARS1, DCLK1, DMBT1, ATP5MC2, STC2, TAGAP, HSPB3, JDP2, ASB5, RPLP2, KRT13, SHROOM3, PODNL1, AIF1L, SMAD1, NFE2L1, KIF23, CALCOCO1, EFEMP2, RPS4X, HTRA1, RPS14, GREM1, ANXA3, CNN2, DEPP1, TNFSF18, CAVIN2, CCDC80, SYNPO, KRT80, PCSK6, LRP5, ITGB4, SPARC, CASS4, LGALS1, MTHFD2, AFAP1, NUAK1, FOXO1, SYTL2, PAM, NR2F2, MYBL2, PDGFRB, CCN2, TP53, EEF1B2, GJA1, CTSD, ITGA6, CXXC5, TRIM29, CCNB1, AKAP6, MTSS2, ARF5, PSIP1, DNM1, FBLIM1, RPL23, EVL, PLK1, MYOM1, FAM178B, TXNIP, TMEM59, NRP2, ABHD4, EPS8L2, DGKA, DPYSL2, SORT1, LRRC17, DSC2, EEF2, PLOD2, NEXN, GXYLT2, EIF4EBP1, NID2, PLEKHG5, NUSAP1, UNC45B, FKBP8, GANAB, CPA4, CELF2, SEL1L3, HSPB6, NUCKS1, TMEM98, CAVIN1, MAB21L2, PTK7, TNNI1, KLF2, AGRN, FAM234A, NUF2, SLC44A1, MYL6, TRAM1, ERBB2, RPL10, IGFBP4, SLC2A1, LAPTM4A, SELENOW, SFRP4, GPX8, MBOAT1, ARHGAP4, NOTCH3, MICAL1, HJURP, PRDX2, SYNPO2, COL5A2, SMC4, RBM24, RPS27A, RPS20, CKAP2, SMPX, KREMEN2, S100A14, MXRA8, NUCB1, CNN3, IGFBP2, TUFT1, BARX1, RRBP1, ATP1A2, PRC1, TMEM25, GP1BB, CYB5R3, JAM2, OLFML2A, P3H3, RPL13, FGFBP1, CDC20, DES, CHRNB1, NTN4, FNBP1, PERP, SLC24A3, TRABD2B, NPNT, PNPLA3, NEURL1B, TLE2, RPL10A, ECRG4, SMYD1, SLC44A2
